Paper: PMC10525456
Gene lists read by software from the paper's tables and supplementary files (Rummagene). Names were converted to human gene symbols, whatever the organism studied; row order is not kept.

Column: biomedicines-11-02440.nxml--Formulation
Caption: given in Table 1. The composition of the 9 suggested formulations is listed in **Table 2**  Formulation composition of fast-dissolving etoricoxib tabletsF1F2F3F4F5F6F7F8F9
Genes (7): F3, F7, F9, F2, F5, F8, ATP5PF
